Paper: PMC5390115 (part 37 of 38)
Source: Rummagene, which extracts columns of genes from supplementary tables. Genes are given as human symbols even where the study used another organism, and not in the table's order.

Column: mmc3.xlsx-DE_Lists_Exp_2-Unnamed_25
Genes (2434): A1BG, A2ML1, AADAT, AARD, AASS, ABCC5, ABHD17B, ABI2, ABTB2, ABTB3, ACACB, ACAP1, ACBD7, ACOXL, ACSBG1, ACSL6, ACSM3, ACSS3, ACTA1, ACTC1, ACTG2, ACTMAP, ACTN2, ACTN3, ACTR3B, ACVR2B, ADA2, ADAM22, ADAMTS10, ADAMTS12, ADAMTS15, ADAMTS16, ADAMTS17, ADAMTS19, ADAMTS2, ADAMTS20, ADAMTS3, ADAMTS8, ADAMTSL4, ADARB2, ADAT3, ADCY1, ADCY2, ADCY5, ADCY8, ADCYAP1R1, ADD2, ADGRA3, ADGRB1, ADGRB2, ADGRE2, ADGRG2, ADGRG5, ADGRL1, ADGRL3, ADGRV1, ADM2, ADNP2, ADRA1A, ADRA2B, ADRA2C, AFF2, AFF3, AFP, AGAP4, AGMAT, AGO1, AIF1, AIF1L, AJAP1, AK4, AK7, AKAP1, AKAP7, AKIRIN1, AKR1B15, AKT2, ALDH1A3, ALDH5A1, ALDOC, ALG1L2, ALKBH2, ALMS1, ALPL, AMBP, AMD1, AMER1, AMMECR1, AMOT, AMT, AMZ1, ANK1, ANK2, ANK3, ANKEF1, ANKLE1, ANKRD10, ANKRD18A, ANKRD24, ANKRD33B, ANKRD34B, ANKRD35, ANKRD9, ANKS1B, ANKS4B, ANKS6, ANO1, ANO4, ANO5, ANO9, ANOS1, ANTKMT, ANTXR1, AOC2, AOX1, AP1M2, AP1S2, AP1S3, AP3B2, APBB3, APCDD1L, APOC1, APOE, ARAP2, ARC, ARHGAP32, ARHGAP39, ARHGAP42, ARHGAP44, ARHGAP8, ARHGAP9, ARHGEF10L, ARHGEF16, ARHGEF19, ARHGEF26, ARHGEF35, ARHGEF39, ARHGEF4, ARHGEF40, ARHGEF5, ARHGEF9, ARID1A, ARID2, ARID3A, ARID3B, ARIH2, ARL5B, ARMH4, ARNT2, ARRDC4, ARSI, ART5, ARTN, AS3MT, ASNS, ASPHD1, ASPNAT, ASS1, ASTN1, ASTN2, ASXL3, ATAD3C, ATAD5, ATCAY, ATF7IP2, ATIC, ATP10A, ATP1A2, ATP1A3, ATP1B2, ATP2A3, ATP2C2, ATP8A2, ATRNL1, ATXN7L1, AUH, AUNIP, AURKC, AUTS2, AXIN2, AZIN1, B3GALT1, B3GALT5, B3GAT1, B3GNT7, B4GALNT3, B4GALNT4, B4GALT4, BACH2, BAIAP2L1, BAIAP3, BAMBI, BARD1, BARX1, BBS4, BCAN, BCAS4, BCL11A, BCL11B, BCL2L12, BCL9, BCOR, BEND3, BEND4, BEND5, BEX1, BEX2, BEX5, BHLHE41, BICDL1, BICDL2, BICRA, BLM, BMP7, BMPR1A, BNIPL, BOC, BPTF, BRI3BP, BRIP1, BRSK1, BRSK2, BRWD3, BSN, BSPRY, BTAF1, BTBD17, BTF3L4, BUB1B, C14orf132, C16orf46, C16orf89, C16orf96, C17orf75, C1S, C1orf116, C1orf210, C1orf226, C1orf94, C21orf91, C2CD4C, C2orf15, C3, C3orf52, C3orf70, C6orf132, C9orf40, CA11, CA14, CA8, CABYR, CACHD1, CACNA1A, CACNA1B, CACNA1C, CACNA1G, CACNA1H, CACNA2D2, CACNA2D3, CACNB1, CACNB2, CACNB4, CACNG4, CACNG7, CACNG8, CADM1, CADM2, CADM4, CADPS, CALB1, CALCR, CALN1, CAMK1D, CAMK2N2, CAMK4, CAMKMT, CAMKV, CAMSAP3, CAP2, CAPN6, CAPRIN2, CARHSP1, CARMIL1, CARMIL2, CARMIL3, CARNMT1, CBFA2T3, CBLC, CBLN1, CBS, CBX2, CBX5, CCBE1, CCDC120, CCDC136, CCDC138, CCDC14, CCDC141, CCDC150, CCDC152, CCDC169, CCDC169-SOHLH2, CCDC180, CCDC181, CCDC24, CCDC74B, CCDC8, CCDC85B, CCDC88B, CCKBR, CCL22, CCNB1IP1, CCND2, CCNE1, CCNJL, CCNT1, CD200, CD24, CD248, CD74, CD83, CDC14B, CDC25A, CDC42BPG, CDC50B, CDC6, CDC7, CDCA7, CDCP1, CDH1, CDH24, CDH3, CDH4, CDH8, CDHR1, CDHR3, CDK12, CDK18, CDK3, CDKL2, CDKL5, CDO1, CDON, CDS1, CDT1, CDX4, CEBPB, CECR2, CELF1, CELF5, CELSR1, CELSR2, CELSR3, CEMIP, CENATAC, CEND1, CENPH, CENPU, CENPV, CERS4, CES3, CFAP263, CFAP95, CGN, CHAC1, CHAF1A, CHAMP1, CHCHD6, CHD5, CHD7, CHDH, CHGA, CHGB, CHKA, CHML, CHP2, CHPF, CHRDL1, CHRM3, CHRNA5, CHRNA7, CHRNA9, CHRNB2, CHST10, CHST13, CHST4, CHST6, CHST8, CHST9, CIART, CIB2, CILP2, CIMAP3, CKB, CKMT1A, CKMT1B, CLDN1, CLDN10, CLDN12, CLDN19, CLDN3, CLDN4, CLDN6, CLDN7, CLEC2D, CLGN, CLMP, CLN8, CLYBL, CMKLR2, CMTM4, CNFN, CNIH2, CNIH3, CNKSR1, CNKSR2, CNMD, CNN1, CNN2, CNNM2, CNTN1, CNTN2, CNTNAP2, COBL, COCH, COG8, COL11A1, COL11A2, COL14A1, COL16A1, COL1A1, COL22A1, COL23A1, COL25A1, COL26A1, COL2A1, COL4A4, COL6A1, COL6A2, COL6A3, COL7A1, COL9A1, COL9A2, COL9A3, COLGALT2, COPG2, CORO1A, CORO2A, CP, CPAMD8, CPAP, CPEB1, CPLX2, CPS1, CPT1B, CPVL, CPXM1, CPZ, CR2, CRABP1, CRABP2, CRB2, CRB3, CREB3L1, CREB3L4, CREBZF, CRHR1, CRIPTO, CRISPLD1, CRISPLD2, CRMP1, CRYBB1, CRYBG2, CRYM, CSF2RA, CSMD2, CSPG4, CSPG5, CSRNP3, CSRP2, CTAGE4, CTAGE6, CTCFL, CTH, CTNNA2, CTNND2, CTSH, CTSV, CTTNBP2, CTXN1, CUX2, CUZD1, CXADR, CXCL12, CXCL3, CXCL5, CXCL6, CXXC4, CXXC5, CYB5R2, CYB5R5, CYP1B1, CYP26A1, CYP27C1, CYP2S1, DAAM2, DAB1, DACT1, DCAF16, DCC, DCHS2, DCLK1, DCP2, DCUN1D2, DCX, DDR1, DDX11, DDX17, DDX25, DEF6, DENND1C, DENND2A, DEPDC1B, DEPDC7, DEPTOR, DERL3, DES, DGAT2, DGKK, DHCR24, DHRS11, DHRS13, DHX33, DIP2C, DIPK1A, DIRAS1, DLG2, DLG3, DLG5, DLGAP1, DLGAP3, DLL3, DMC1, DMKN, DMTF1, DNA2, DNAAF2, DNAH14, DNAJB5, DNAJC27, DNAL1, DNER, DNM1, DNM3, DNMT3A, DNMT3B, DOCK11, DOCK2, DOCK3, DOHH, DPEP1, DPEP3, DPF1, DPH6, DPP10, DPP6, DPPA2, DPPA4, DPYSL5, DRAXIN, DSC2, DSC3, DSCC1, DSEL, DSG2, DSP, DTL, DTWD2, DTX1, DTX4, DUSP16, DUSP2, DYDC2, DYNLL2, DYRK2, DZANK1, DZIP3, E2F2, E2F5, EARS2, ECEL1, EDA, EDARADD, EDNRA, EEF1A2, EEIG2, EEPD1, EFHC2, EFHD1, EFNA2, EFNA3, EFNB3, EFR3B, EFS, EGF, EGFL6, EGFL8, EGLN3, EHMT2, EIF1B, EIF4A3, EIF4EBP2, ELAVL2, ELF3, ELMO3, ELN, ELOVL6, ELOVL7, EMB, EMC6, EME1, EMID1, EMILIN2, EMILIN3, EML4, EML5, ENAH, ENHO, ENO2, ENPEP, ENPP1, ENPP5, ENTREP1, ENTREP2, EP300, EPB41L1, EPB41L4B, EPCAM, EPDR1, EPHA1, EPHA7, EPHB6, EPHX2, EPHX3, EPN3, EPOP, EPPK1, EPS8L1, EPS8L2, ERBB2, ERBB3, ERCC6L, ERRFI1, ERVMER34-1, ESCO1, ESPN, ESRP1, ESRP2, ESYT3, ETV1, ETV4, EVPL, EXO1, EXOSC2, EXOSC5, EXPH5, F13A1, F8A1, FAAH, FAAH2, FABP3, FABP7, FAM110B, FAM110C, FAM117A, FAM117B, FAM124A, FAM131B, FAM149A, FAM169A, FAM184A, FAM217B, FAM222A, FAM222B, FAM241B, FAM47E-STBD1, FAM86B1, FAM86B2, FANCD2, FANCL, FASN, FAT1, FAT3, FAXC, FBLN1, FBLN2, FBN3, FBRSL1, FBXL19, FBXO2, FBXO27, FBXO41, FBXO46, FBXW4, FCGBP, FCHO1, FERMT1, FGF11, FGF12, FGF13, FGF19, FGF2, FGFBP3, FGFR1, FGFR2, FGFR3, FGFR4, FHDC1, FHIP1A, FHOD3, FIGN, FIGNL2, FIZ1, FKBPL, FLVCR1, FNDC10, FOXA3, FOXD3, FOXH1, FOXJ1, FOXL2, FOXL2NB, FOXO4, FRAS1, FRAT2, FREM1, FREM2, FRZB, FSIP2, FSTL4, FUS, FUT9, FXN, FXYD6, FZD2, FZD3, FZD5, FZD7, GABBR1, GABRA1, GABRA3, GABRA5, GABRB2, GABRB3, GABRP, GABRQ, GAL, GAL3ST1, GAL3ST3, GALNT12, GALNT13, GALNT14, GALNT16, GALNT17, GALNT3, GAN, GAP43, GAREM1, GAREM2, GAS7, GASK1A, GATM, GBP5, GCA, GCHFR, GCNT4, GCSH, GDAP1, GDPD2, GFER, GFPT2, GFRA1, GFRA2, GGT1, GGT7, GIGYF1, GINS1, GINS4, GJB7, GJC1, GLB1L2, GLB1L3, GLCCI1, GLDC, GLI1, GLI2, GLMN, GLS2, GLT1D1, GLUD2, GLYATL1, GNAL, GNAO1, GNG2, GNG4, GNG7, GOLGA6A, GOLGA6B, GOLGA6C, GOLGA6L9, GP2, GPAM, GPC2, GPC3, GPC4, GPC6, GPLD1, GPM6A, GPM6B, GPR160, GPR176, GPR19, GPR27, GPR37L1, GPR63, GPR75, GPRASP1, GPRASP3, GPRC5C, GPRIN2, GPT2, GPX3, GRAMD2B, GRB7, GREB1, GRHL1, GRHL2, GRIA1, GRIA4, GRID2, GRIK2, GRIK3, GRIK4, GRIK5, GRIN2D, GRIP1, GRK3, GRM2, GRM4, GRPEL2, GRPR, GRTP1, GSDMB, GSE1, GSTM1, GSTM4, GSTO2, GTF2H2, GTF3C4, GTPBP1, GTPBP3, GUCY1A2, GULP1, GXYLT2, GYG2, HAP1, HAPLN4, HAS2, HAS3, HASPIN, HCAR1, HCFC1, HCN1, HCN3, HCN4, HECW1, HELB, HELLS, HEPH, HERC5, HES3, HES6, HESX1, HEY2, HEYL, HHLA1, HHLA2, HIC2, HIF3A, HK2, HLA-DMA, HLA-DOA, HLA-DRA, HLA-DRB1, HLA-DRB5, HMGA1, HMGB3, HMGCR, HMGCS1, HMX2, HNF4G, HNRNPAB, HOMER1, HOMER2, HOOK1, HOOK2, HPDL, HPGD, HPN, HRC, HRH2, HRH3, HS3ST2, HS3ST3A1, HS3ST3B1, HS3ST5, HS6ST2, HSD11B2, HSD17B13, HSF2BP, HSPA12A, HSPE1, HTR1A, HTR3A, HTR7, HUNK, ID4, IDH1, IDO1, IER2, IFITM1, IFNLR1, IGDCC3, IGDCC4, IGF2BP1, IGFBP3, IGFBPL1, IGLON5, IGSF1, IGSF10, IGSF11, IGSF21, IGSF3, IGSF5, IGSF8, IGSF9, IGSF9B, IKZF1, IKZF2, IKZF4, IL10, IL17RB, IL17RD, IL20RB, IL2RB, IL34, IMPA2, INA, INAVA, ING5, INHBE, INO80D, INPP5F, INPP5J, INSYN1, INTU, IQGAP2, IQSEC2, IQSEC3, IRF2BPL, IRF4, IRS1, IRS4, IRX2, ITGA7, ITGA9, ITIH5, ITLN2, ITM2C, ITPRIPL1, JADE1, JADE2, JAKMIP2, JAKMIP3, JAM2, JARID2, JDP2, JMJD1C, JMJD7, JMJD7-PLA2G4B, JPH1, JPH3, JPH4, KANSL1, KAT6B, KAT7, KAZN, KBTBD11, KBTBD7, KBTBD8, KCNA6, KCND1, KCND2, KCNE3, KCNG1, KCNG3, KCNH2, KCNH8, KCNJ11, KCNK1, KCNK12, KCNK2, KCNK5, KCNMA1, KCNMB4, KCNN1, KCNN2, KCNQ2, KCNQ3, KCNS1, KCNS3, KCNT2, KCTD14, KCTD8, KDF1, KDM1A, KDM2B, KDM5B, KDM6A, KDM8, KEL, KHDC1, KHDRBS2, KIAA1217, KIAA1958, KIF17, KIF1A, KIF21A, KIF21B, KIF26A, KIF5A, KIF5C, KIRREL2, KIZ, KLC3, KLF8, KLHDC7A, KLHL11, KLHL14, KLHL23, KLHL25, KLK10, KLKB1, KLRG2, KMT5C, KNDC1, KREMEN2, KRT19, KRT8, KRTCAP3, L1CAM, L1TD1, L2HGDH, L3MBTL1, LAD1, LAMA1, LAMA2, LAMC3, LAPTM4B, LARGE1, LARGE2, LARP1, LBH, LCK, LCP1, LCTL, LEF1, LEFTY1, LEFTY2, LGALS3BP, LGALSL, LGI2, LGR4, LHFPL4, LHPP, LIG3, LIN28A, LIN28B, LINGO1, LITAF, LLGL2, LMCD1, LMNB1, LMO3, LMO4, LMTK3, LNP1, LONRF1, LONRF2, LOXL3, LPAR2, LPAR3, LPAR4, LPCAT3, LPIN3, LPL, LRAT, LRATD1, LRFN1, LRFN5, LRGUK, LRIG2, LRP1, LRP2, LRP3, LRP4, LRRC4B, LRRC55, LRRN1, LRRTM3, LRRTM4, LSAMP, LSR, LTB4R, LTB4R2, LY6G5B, LZTS1, MAB21L3, MACC1, MACROH2A2, MAD2L2, MAF, MAFA, MAGED4B, MAGEE1, MAGEF1, MAGEL2, MAGI2, MAL2, MAMDC4, MAN1C1, MAP3K9, MAP6D1, MAP7, MAP7D2, MAP9, MAPDA, MAPK4, MAPK8IP1, MAPK8IP2, MARK1, MARS2, MARVELD2, MARVELD3, MASP1, MAST1, MAT2A, MATK, MATN4, MB21D2, MBLAC1, MBOAT1, MBTD1, MCCC2, MCF2, MCF2L, MCM10, MCM2, MCM3, MCM4, MCM5, MCM6, MCM7, MCM8, MCOLN2, MCOLN3, MCRIP2, MCTP2, MDC1, MDFI, MDM4, MDN1, MED12L, MED22, MED28, MEGF10, MEIS3, MEST, METTL26, MEX3A, MFAP3L, MFAP4, MFGE8, MFSD2A, MGAT3, MID1IP1, MIDN, MIF, MIOS, MIS18A, MKX, MLEC, MLF1, MLPH, MMD, MMP23B, MMP25, MMS22L, MOB3B, MORN1, MPL, MPP2, MPP7, MPPED2, MPV17L, MPV17L2, MRAS, MREG, MRGPRF, MRNIP, MRO, MRPS26, MRPS30, MSC, MSH2, MSH6, MSI1, MSL2, MT1F, MT1G, MT1H, MT1X, MTA3, MTAP, MTARC1, MTCL3, MTF2, MTHFD2, MTMR7, MTMR8, MTMR9, MTNAP1, MTX3, MUC4, MUTYH, MX2, MXRA5, MXRA8, MYB, MYBPC2, MYCL, MYCN, MYH14, MYH2, MYO1F, MYO3A, MYO5B, MYOCD, MYOZ3, MYSM1, N4BP2, NAA16, NAALAD2, NACC1, NAIP, NALF2, NANOG, NANOS1, NAP1L2, NAP1L3, NASP, NBEA, NCAM1, NCAN, NCCRP1, NCOA2, NDN, NDOR1, NDRG2, NDUFC2-KCTD14, NEBL, NECAB1, NECTIN1, NEDD8-MDP1, NEFL, NEFM, NEK4, NEK8, NELL2, NEMP1, NEO1, NETO1, NFAM1, NFASC, NFE2L3, NFXL1, NFYB, NGFR, NHERF1, NHS, NIBAN1, NICOL1, NIF3L1, NKAIN1, NKD1, NKX1-2, NLGN2, NLGN3, NLGN4X, NLN, NLRP7, NMB, NME4, NMNAT2, NMRK2, NMU, NNAT, NODAL, NOL4, NOL9, NOLC1, NOS1, NOS1AP, NOTCH3, NPIPB3, NPL, NPNT, NPTX2, NPTXR, NPY1R, NQO2, NR2F6, NR5A2, NR6A1, NREP, NRK, NRXN1, NRXN2, NSG1, NSUN5, NSUN7, NT5M, NTM, NTS, NUAK2, NUDT1, NUDT10, NUDT11, NUFIP1, NUP155, NUP160, NUP210, NUP35, NUP62CL, NXPH2, NXT2, OBSCN, OBSL1, OCLN, OFD1, OGA, OGDHL, OIP5, OLFM1, OLFM2, OLFML2A, OLFML2B, OLFML3, ONECUT2, OPLAH, ORC1, OTUD3, OTULINL, OTX2, OVOL1, OVOL2, OXNAD1, OXTR, P2RX5, P2RY1, P3H2, PABPC1L, PABPC4L, PABPC5, PABPN1, PACSIN1, PACSIN3, PADI2, PAICS, PAIP2B, PAK1, PAK3, PAK6, PALM2AKAP2, PALM3, PANK1, PAPPA, PAQR5, PAQR9, PARD6B, PARD6G, PARM1, PARP1, PARP6, PARP8, PASK, PATJ, PATZ1, PAXBP1, PAXIP1, PBX1, PCBP3, PCDH11X, PCDH18, PCDH20, PCDHA10, PCDHA11, PCDHA12, PCDHA4, PCDHA6, PCDHAC1, PCDHAC2, PCDHB12, PCDHB16, PCDHB2, PCDHB3, PCDHB4, PCDHB5, PCDHB9, PCDHGB6, PCDHGC4, PCLO, PCNX2, PCOLCE, PCOLCE2, PCSK9, PCYT1B, PDCD2L, PDE3B, PDE5A, PDE7A, PDE9A, PDGFRB, PDK1, PDK3, PDPN, PDZD4, PDZRN3, PEG10, PEG3, PELI2, PER2, PEX5L, PFAS, PFKFB2, PFKFB4, PGAP3, PGAP4, PGBD5, PGRMC1, PHC1, PHF13, PHF21B, PHGDH, PHLPP1, PHOSPHO2-KLHL23, PHYHD1, PIANP, PIERCE1, PIEZO2, PIF1, PIK3AP1, PIK3R2, PIK3R5, PIM1, PIM2, PIP4P2, PIP5K1B, PIPOX, PITPNM3, PIWIL2, PKDCC, PKIB, PKMYT1, PKP1, PKP3, PLA2G3, PLAAT5, PLAG1, PLAGL2, PLBD1, PLCB4, PLCH1, PLCXD1, PLD5, PLEKHA5, PLEKHA7, PLEKHB1, PLEKHG3, PLEKHG4B, PLEKHG6, PLEKHH1, PLEKHH2, PLP1, PLPP2, PLPPR3, PLPPR4, PLPPR5, PLS1, PLXDC2, PLXNB1, PLXNC1, PMEL, PNISR, PNMA3, PNMA8A, PNN, PNPLA3, PNPLA5, POC1B-GALNT4, PODXL, PODXL2, POLE, POLE2, POLG2, POLQ, POLR1B, POLR2I, POLR3G, POMK, POU2F1, POU3F1, POU5F1, POU5F1B, PPARGC1A, PPARGC1B, PPAT, PPFIA3, PPFIA4, PPL, PPM1B, PPM1E, PPM1H, PPM1J, PPM1L, PPP1R14A, PPP1R17, PPP1R1A, PPP1R1B, PPP1R9A, PPP2R2B, PPP2R2C, PPP4R4, PPRC1, PRDM14, PRELP, PRIM1, PRIMA1, PRKAA2, PRKAB2, PRKCB, PRKCG, PRKCI, PRKCQ, PRKCZ, PRKG1, PRKG2, PRLR, PROCA1, PRODH, PROM1, PROM2, PROSER1, PRPF39, PRR12, PRR19, PRR3, PRRT2, PRSS12, PRSS16, PRSS35, PRSS8, PRUNE1, PSAT1, PSD, PSIP1, PTBP2, PTCD1, PTCH1, PTCHD1, PTER, PTGES, PTGIS, PTGR2, PTK7, PTN, PTPN13, PTPN3, PTPN4, PTPN5, PTPN6, PTPRD, PTPRN, PTPRN2, PTPRS, PTPRT, PTPRU, PTPRZ1, PUS1, PWWP2A, PXYLP1, PYGM, PYGO2, QPRT, QSER1, RAB11FIP1, RAB11FIP4, RAB17, RAB19, RAB20, RAB25, RAB37, RAB39A, RAB39B, RAB3A, RAB3B, RAB3C, RAB3IP, RAB42, RABGAP1L, RAC3, RAD54B, RAD54L, RADX, RALGPS1, RANBP1, RAP1GAP, RAP1GAP2, RAPGEFL1, RARRES2, RASAL1, RASEF, RASGEF1A, RASGRP2, RASL10B, RASL11B, RASL12, RBFOX3, RBM11, RBM12, RBM12B, RBM14, RBM14-RBM4, RBM38, RBM47, RBMXL1, RBP1, RBPJ, RBPMS, RBPMS2, RCAN2, RCC2, RCOR2, REEP2, RELL2, RET, REX1BD, RFC3, RFC4, RFWD3, RGL3, RGMA, RGN, RGPD1, RGPD2, RGPD6, RGS16, RHBDL3, RHEBL1, RHOF, RHOH, RHPN2, RIC3, RIMKLA, RIMS2, RIMS3, RIMS4, RIPK4, RIPOR2, RIPOR3, RMI2, RMND5A, RND2, RNF125, RNF126, RNF128, RNF150, RNF157, RNF175, RNF182, RNF2, RNF43, RNF44, RNFT2, ROBO2, ROR1, ROR2, RORB, RPA3, RPRM, RPS6KA1, RPS6KA6, RRAGD, RSPH4A, RSPO4, RTKN, RTKN2, RTN4R, RTN4RL2, RTP1, RUBCNL, RYBP, RYR1, RYR2, S100A4, S1PR2, S1PR5, SACK1B, SACK1E, SACK1F, SACK1G, SACK1H, SALL1, SALL2, SALL3, SALL4, SARDH, SATB1, SATB2, SBK1, SCAI, SCAND3, SCARF2, SCD, SCG2, SCG3, SCGB3A2, SCML2, SCN2A, SCN4A, SCN4B, SCNN1A, SCO1, SCUBE1, SDC1, SDC2, SDK1, SDK2, SDR42E1, SEC14L4, SEC14L5, SEC61A2, SEH1L, SELENOI, SELENOP, SELENOV, SEMA3A, SEMA4A, SEMA4B, SEMA4D, SEMA5A, SEMA5B, SEMA6A, SEMG1, SEPHS1, SEPTIN3, SERINC5, SERPINA5, SERPINF1, SERPING1, SERPINI1, SERTM1, SESN3, SETD4, SETD5, SETD6, SEZ6, SEZ6L2, SFMBT1, SFMBT2, SFN, SFRP1, SFRP2, SFT2D1, SFTPB, SFXN2, SGPL1, SH2B2, SH2D3A, SH2D4A, SH2D5, SH3BGR, SH3BP1, SH3GL2, SH3GL3, SHANK2, SHC3, SHF, SHISA2, SHISA6, SHISA9, SHISAL1, SHPK, SHPRH, SHROOM3, SIGLEC8, SINHCAF, SIPA1L1, SIRT1, SIT1, SIX4, SIX5, SKIDA1, SKIL, SLA, SLAIN1, SLC10A4, SLC12A1, SLC12A8, SLC13A3, SLC13A4, SLC15A1, SLC15A2, SLC15A3, SLC16A1, SLC16A10, SLC16A14, SLC16A2, SLC16A9, SLC18A2, SLC19A2, SLC19A3, SLC1A2, SLC1A3, SLC1A5, SLC1A6, SLC22A15, SLC22A17, SLC22A23, SLC22A3, SLC24A2, SLC24A3, SLC25A21, SLC25A27, SLC25A53, SLC26A6, SLC27A2, SLC27A6, SLC29A2, SLC29A3, SLC2A1, SLC2A14, SLC2A3, SLC2A4, SLC30A3, SLC33A2, SLC34A2, SLC35F1, SLC35G1, SLC37A1, SLC37A2, SLC38A1, SLC38A4, SLC39A10, SLC39A14, SLC39A8, SLC46A1, SLC4A3, SLC4A4, SLC5A6, SLC67A2, SLC6A15, SLC6A6, SLC6A8, SLC6A9, SLC7A1, SLC7A3, SLC7A5, SLC7A8, SLC8A1, SLC8A2, SLC8A3, SLC9A5, SLCO1A2, SLCO3A1, SLCO4C1, SLCO5A1, SLFN13, SLITRK1, SLITRK3, SLITRK5, SMAD7, SMARCC1, SMIM24, SMIM3, SMO, SMOC2, SMPDL3B, SMYD5, SNCB, SNRPN, SNTB1, SNTG2, SNURF, SNX10, SNX27, SOCS1, SOCS2, SOCS7, SOD3, SORBS1, SORCS1, SORCS3, SORL1, SORT1, SOWAHC, SOWAHD, SOX11, SOX12, SOX13, SOX15, SOX2, SOX3, SOX9, SP4, SPATA13, SPATA2, SPECC1, SPEG, SPIB, SPIN1, SPIN2A, SPIN3, SPINT1, SPINT2, SPIRE2, SPMIP5, SPOCK2, SPON1, SPP1, SPRED1, SPRED2, SPRY4, SPSB4, SPTSSB, SRD5A1, SRGAP3, SRRM1, SRRM2, SRRM3, SRRM4, SRSF1, SRSF12, SRSF7, SS18L1, SSBP3, SSC4D, SSX2IP, ST14, ST6GAL2, ST8SIA2, ST8SIA3, ST8SIA5, STAC, STAC2, STAMBPL1, STC2, STK26, STK32C, STK33, STK35, STMN3, STON2, STOX1, STOX2, STRA6, STRADB, STRBP, STX1B, STXBP5L, STXBP6, SUDS3, SULT1A1, SULT1C2, SULT4A1, SUSD4, SV2A, SYDE2, SYK, SYN1, SYN2, SYN3, SYNDIG1L, SYNE4, SYNGAP1, SYNGR1, SYNGR3, SYNPO2, SYP, SYPL2, SYT13, SYT14, SYT15, SYT17, SYT2, SYT3, SYT4, SYT6, SYT7, SYT9, SYTL2, TAC3, TAF4B, TAFA4, TAFA5, TAGLN, TBC1D3, TBL1Y, TC2N, TCEAL2, TCEAL5, TCERG1L, TCF15, TCF20, TCF7, TCF7L1, TCF7L2, TCL1B, TCOF1, TDRD1, TDRP, TEAD3, TEDC2, TENM2, TENM4, TENT5B, TERF1, TERT, TESC, TESMIN, TET1, TEX10, TEX101, TEX15, TEX9, TFAP2C, TFAP4, TFCP2L1, TFDP2, TFR2, TGFA, TGFBR1, TGIF1, TGIF2, THAP7, THAP9, THBS2, THBS4, THRB, THY1, TIAM1, TICRR, TIMM50, TIMM8A, TIMP4, TJP3, TLCD1, TLCD3B, TLCD4, TLN2, TM7SF2, TMC5, TMC8, TMCC2, TMEFF1, TMEM108, TMEM121B, TMEM125, TMEM130, TMEM132B, TMEM132D, TMEM145, TMEM151B, TMEM158, TMEM160, TMEM167A, TMEM178A, TMEM198, TMEM200A, TMEM216, TMEM236, TMEM26, TMEM59L, TMEM63C, TMEM74, TMEM8B, TMEM92, TMEM97, TMPPE, TMPRSS2, TMSB15A, TMSB4Y, TNC, TNFRSF8, TNFSF11, TNK1, TNNI3, TNNT1, TNNT2, TNPO2, TNRC6A, TNXB, TOM1L1, TOX3, TPBG, TPD52L1, TPGS1, TPTE2, TRABD2A, TRDN, TRERF1, TRHDE, TRIB1, TRIL, TRIM2, TRIM24, TRIM28, TRIM33, TRIM36, TRIM45, TRIM54, TRIM58, TRIM6, TRIM61, TRIM71, TRIM9, TRIML2, TRO, TRPC1, TRPC4, TRPM3, TRPM6, TRPS1, TSHZ3, TSPAN2, TSPAN33, TSPAN7, TSPOAP1, TTC39C, TTC9, TTLL4, TTN, TTYH1, TTYH2, TUB, TUBB2B, TUBB4A, TUFT1, TULP1, TVP23A, TXLNG, TYRO3, U2SURP, UBALD1, UBE2K, UBE2S, UBN2, UBQLN2, UBR5, UBXN2B, UCK2, UGP2, UGT3A2, UGT8, UHRF1, UNC13A, UNC5D, UNC79, UNG, UPK3B, URB2, USP2, USP37, USP43, USP44, USP49, USP51, USP54, USP9X, UST, VAMP1, VANGL2, VASH2, VASN, VAT1L, VAV3, VCAN, VEGFA, VENTX, VGF, VGLL3, VIL1, VIPR2, VLDLR, VMA21, VRTN, VSIG10L, VSNL1, VSTM4, VWA1, VWA2, VWDE, WDFY2, WDHD1, WDR12, WDR17, WDR35, WDR62, WDR72, WDR86, WDR90, WFDC2, WFIKKN1, WIF1, WIPF3, WNK2, WNK3, WNT5A, WNT5B, WWC1, XDH, XK, XKR5, XRCC2, XYLT1, YAP1, YBX2, YDJC, YOD1, ZBTB12, ZBTB24, ZBTB3, ZBTB34, ZBTB39, ZBTB44, ZBTB46, ZBTB8B, ZC3H4, ZCCHC3, ZDHHC11, ZDHHC15, ZDHHC22, ZDHHC23, ZFAND4, ZFHX2, ZFP14, ZFP37, ZFP41, ZFP42, ZFP69B, ZGRF1, ZHX2, ZIC2, ZIC3, ZIC5, ZIK1, ZIM2, ZKSCAN2, ZKSCAN7, ZMAT4, ZMYM2, ZMYM3, ZNF10, ZNF100, ZNF101, ZNF107, ZNF114, ZNF121, ZNF124, ZNF134, ZNF135, ZNF136, ZNF141, ZNF154, ZNF155, ZNF165, ZNF19, ZNF20, ZNF202, ZNF212, ZNF215, ZNF219, ZNF227, ZNF232, ZNF239, ZNF253, ZNF256, ZNF273, ZNF280B, ZNF280C, ZNF281, ZNF286A, ZNF296, ZNF300, ZNF320, ZNF331, ZNF334, ZNF33A, ZNF34, ZNF345, ZNF391, ZNF397, ZNF398, ZNF415, ZNF417, ZNF418, ZNF423, ZNF429, ZNF43, ZNF431, ZNF443, ZNF445, ZNF454, ZNF460, ZNF462, ZNF470, ZNF483, ZNF485, ZNF488, ZNF492, ZNF493, ZNF497, ZNF501, ZNF502, ZNF506, ZNF518A, ZNF519, ZNF529, ZNF530, ZNF532, ZNF549, ZNF550, ZNF551, ZNF558, ZNF559-ZNF177, ZNF560, ZNF563, ZNF566, ZNF573, ZNF574, ZNF577, ZNF578, ZNF585A, ZNF587B, ZNF589, ZNF594, ZNF607, ZNF610, ZNF614, ZNF615, ZNF616, ZNF620, ZNF625, ZNF626, ZNF629, ZNF649, ZNF652, ZNF655, ZNF660, ZNF667, ZNF669, ZNF670, ZNF675, ZNF678, ZNF681, ZNF682, ZNF687, ZNF689, ZNF69, ZNF695, ZNF696, ZNF708, ZNF711, ZNF714, ZNF717, ZNF721, ZNF726, ZNF732, ZNF737, ZNF74, ZNF766, ZNF770, ZNF772, ZNF778, ZNF780A, ZNF780B, ZNF783, ZNF793, ZNF8, ZNF80, ZNF805, ZNF813, ZNF814, ZNF816-ZNF321P, ZNF829, ZNF835, ZNF841, ZNF85, ZNF850, ZNF853, ZNF865, ZNF878, ZNF883, ZNF90, ZNF91, ZNF93, ZNF98, ZNRF2, ZNRF3, ZSCAN10, ZSCAN12, ZSCAN2, ZSCAN23, ZSCAN29
